Paper: PMC1904458 (part 1 of 2)
Gene lists read by software from the paper's tables and supplementary files (Rummagene). Names were converted to human gene symbols, whatever the organism studied; row order is not kept.

Column: 1471-2105-8-174-S1.txt--AAAATAT
Caption: obtained 465 oligos with evolutionarily conserved overrepresentation in 3' UTR regions [see Additional file **1**]  Additional file 1List of 7-mers displaying conserved overrepresentation in 3' UTR regions. For each oligo we report the numbers m, N and n as defined in the Methods section and the significance of the overrepresentation expressed as – log10 of the P-value (before Bonferroni correction). We also list for each oligo the n human genes with a mouse ortholog in the corresponding mouse set, listing the Ensembl id, gene symbol, Entrez gene id and description  Click here for file
Genes (1543): AADAT AAMDC ABHD1 ABHD11 ABHD17C ABHD8 ABI2 ACAD8 ACAP1 ACBD3 ACE ACLY ACOT13 ACOX2 ACP6 ACTA1 ACTL6B ACTR3 ACTR6 ACVR2B ADAD1 ADAM18 ADAM22 ADAMTS4 ADAMTS7 ADCY4 ADGRA2 ADGRB3 ADGRE5 ADGRL3 ADM ADORA2B AEBP2 AFAP1 AFTPH AGRN AGRP AHCYL2 AHI1 AKAP1 AKAP9 AKR1A1 AKT1 AKTIP ALAS1 ALDH16A1 ALOX12B ALOX5AP AMBP AMBRA1 AMPD2 AMPH ANGPTL1 ANK3 ANO4 ANP32A AP3B1 AP3B2 APEH APH1A APOC1 APPBP2 ARB2A ARF1 ARF5 ARGLU1 ARHGAP15 ARHGAP18 ARHGAP44 ARHGAP5 ARHGDIA ARHGEF1 ARHGEF11 ARHGEF2 ARID3B ARID4B ARL4A ARL4D ARL6IP6 ARL8B ARMC7 ARPC2 ARPP19 ASB17 ASCL1 ASIP ASPN ASPNAT ASPSCR1 ATAD5 ATG16L1 ATG4D ATOH8 ATOSA ATOSB ATP1A1 ATP1A3 ATP1B1 ATP1B2 ATP2A1 ATP2A3 ATP2B2 ATP5F1E ATP5ME ATP5MJ ATP6V0A2 ATPAF1 ATRAID ATRN ATXN7L3 AXL AZI2 B3GALT2 B4GALNT1 B4GALT1 B4GALT3 BAHD1 BAP1 BARHL1 BAZ1B BCAM BCAP29 BCAR3 BCL2L11 BCL2L2 BCL7C BCL9 BDNF BHLHE22 BIN3 BLCAP BLM BMAL1 BMP6 BNIP2 BOD1L1 BOLA1 BOLA2B BPIFB1 BPIFB2 BRD3 BRINP1 BRINP2 BTF3 BTG1 BTG2 BUB3 C11orf58 C12orf57 C1QC C1orf198 C20orf144 C2CD4A C6orf62 C8orf74 CA11 CA14 CACHD1 CACNA1C CACNA1G CACNA2D2 CACNB4 CALD1 CAMK1 CAMK2D CAMK2G CAMP CAMSAP2 CAMTA1 CAMTA2 CAND1 CANX CAP1 CAPG CAPN12 CAPRIN1 CAPZA2 CARD14 CARD19 CARM1 CASP6 CATSPER3 CBFA2T2 CBFB CBLN4 CC2D1B CCAR1 CCAR2 CCDC124 CCDC126 CCDC136 CCDC158 CCDC51 CCDC85A CCKBR CCL1 CCL20 CCNC CCNE2 CCNG1 CCP110 CCT3 CD63 CD69 CD9 CDC14A CDC20 CDCA4 CDH11 CDH13 CDH3 CDK13 CDK17 CDK2 CDKN2AIP CDKN2D CDX2 CEBPB CELA3A CELF1 CEP170B CEP44 CEP85 CERS2 CFL2 CHCHD1 CHFR CHMP2A CHMP4B CHRDL2 CHST15 CIMIP1 CIRBP CITED2 CLDN11 CLDN7 CLDND2 CLEC3B CLINT1 CLK4 CLMB CMPK1 CMTM8 CNBD2 CNFN CNIH1 CNTFR CNTROB COBL COBLL1 COL18A1 COL19A1 COL1A1 COL1A2 COL27A1 COL4A1 COL5A1 COL5A3 COPS7B CORIN CORO1C COX4I1 COX5A COX6A1 COX6A2 COX6B1 CPEB4 CPXM1 CPXM2 CRABP1 CRCT1 CREB1 CREBZF CRH CRK CRMP1 CROT CRY1 CRYAB CRYBA1 CRYBA2 CRYBB3 CRYGD CSF3 CSK CSN2 CSPG4 CSPP1 CSRNP1 CTCF CTDNEP1 CTDSP1 CTDSPL CTH CTNNB1 CTRC CTTNBP2 CUL4A CUZD1 CXCL14 CXCL3 CYLD CYP20A1 CYP24A1 CYP26B1 CYTH2 CYTH3 CYTIP DAG1 DALRD3 DAZAP1 DBNL DCAF6 DCHS1 DCTN6 DCUN1D1 DDIT4 DDX41 DDX42 DDX5 DDX6 DEDD DEDD2 DEFB126 DENND2B DENND6A DGKB DHRS9 DHX15 DHX35 DIP2A DIPK1A DIS3L DKKL1 DLG4 DLGAP4 DLX2 DLX5 DNAJA1 DNAJA2 DNAJB13 DNAJB9 DNAJC16 DNAJC2 DNAJC7 DNER DNM1 DNMT3B DOC2A DOCK7 DPEP2 DPEP3 DPH1 DPP6 DPYSL4 DRD4 DTX2 DTX3 DUSP10 DUSP4 DUSP6 DUSP8 DYNC1I1 DYRK1B E2F1 E2F3 E2F5 E2F7 EBF3 ECEL1 ECH1 ECM1 ECM2 ECPAS ECT2 EDC4 EDEM1 EEA1 EEF1A2 EEIG1 EFCAB5 EFEMP1 EFHD2 EFNB2 EGR2 EHD4 EHMT1 EIF1 EIF4E3 EIF4G2 EIF4G3 EIF5A ELAVL1 ELAVL2 ELAVL4 ELF2 ELF5 ELK3 ELL ELMOD2 ELOVL1 EMC7 EMC9 EML1 EML2 EMSY EN1 EN2 ENAH ENDOG ENO3 ENTREP2 EPC2 EPHA7 EPHB1 EPHB4 EPN2 ERBIN ERC2 EREG ERI3 ESRP2 ESYT2 ETFB ETS1 EWSR1 EXOC1 EXOC4 EXOSC10 EZH1 EZH2 F12 F2 FABP1 FABP3 FAF2 FAM117A FAM120A FAM135A FAM209A FAM222A FAM234B FAM241A FAM76A FAM76B FANCI FASLG FBH1 FBN1 FBRS FBXL13 FBXL19 FBXL5 FBXO30 FBXO33 FBXO34 FBXO6 FBXW11 FBXW2 FBXW7 FCHO2 FDFT1 FDPS FERMT2 FEZ1 FEZF2 FGD5 FGF18 FGF19 FGF21 FGF5 FGF7 FGFR1 FHIP1B FHL2 FITM1 FLOT2 FLRT3 FLT1 FNBP4 FNDC3A FNDC5 FNDC7 FOLR1 FOS FOXA1 FOXA3 FOXF2 FOXG1 FOXM1 FOXO1 FOXRED1 FPGS FRMD4A FRMPD1 FSCN1 FSCN3 FUBP1 FURIN FXR1 FYRD1 FZD3 FZD7 G2E3 G3BP2 GABRA2 GABRB2 GABRB3 GABRG1 GADD45A GADD45G GALNT18 GALNT7 GARS1 GAS6 GATA2 GBA2 GCLC GDF3 GDF6 GET3 GGA3 GGT6 GHRL GID4 GIP GIT1 GMEB2 GMIP GNA12 GNAI2 GNAS GNAT1 GNB2 GNL2 GOLM2 GOLT1B GON4L GOPC GPBP1 GPBP1L1 GPCPD1 GPD2 GPHN GPR83 GPR87 GPSM2 GRB10 GRIN3A GRM3 GSC GSE1 GZMM H2AZ2 HACD1 HACD3 HAND1 HAND2 HAX1 HBG2 HBP1 HCRT HERC2 HERPUD2 HEY1 HHATL HHIP HIF1A HIF3A HIGD1B HIKESHI HIPK1 HIVEP2 HJV HMGCR HMGN3 HMGXB4 HNRNPA2B1 HNRNPA3 HNRNPDL HNRNPH1 HOMER1 HOXA5 HOXB6 HOXD10 HOXD3 HSCB HSF4 HSPB1 HSPD1 HTRA3 HYAL1 HYAL2 HYCC2 IARS1 ICA1 ICAM5 ID2 ID4 IFT172 IGDCC3 IGDCC4 IGF2BP1 IGSF21 IL11 IL13 IL1R2 IL2 IL23A IL2RA IL38 IL4I1 IL5 ILF3 ILKAP IMPDH1 INHBB INHBE INKA1 INO80 INPP5J INS-IGF2 INTS13 INTS3 INTS6 IPMK IPO4 IPPK IRS1 IRX2 IRX5 ISCU ISL2 ITGA2B ITGA3 ITM2C ITPKC ITPR1 JAG1 JAG2 JAKMIP1 JARID2 JAZF1 JOSD2 KANK4 KANSL1 KANSL3 KAT2A KAT6B KAT7 KATNBL1 KBTBD2 KBTBD8 KCNH2 KCNJ2 KCNK1 KCNK3 KCNS3 KDM3A KDM4A KIF22 KIF26A KIF2A KIF3B KIRREL3 KLF11 KLF15 KLF4 KLHL10 KLHL18 KLHL2 KLHL20 KLHL29 KLHL7 KMT2E KMT5A KMT5C KPNA4 KPNB1 KRT14 KRT16 KRTCAP2 KRTCAP3 KTN1 LAG3 LAMC1 LAMTOR4 LARGE2 LARP6 LCN1 LEF1 LGALS4 LGI3 LHX2 LHX4 LHX8 LIMD2 LIMK2 LIN28A LIN54 LIN7C LIN9 LINGO1 LMO1 LMO2 LMO4 LMTK1 LNPK LOXL2 LPAR1 LPCAT1 LPIN1 LRIG1 LRP1 LRP1B LRP6 LRRC19 LRRC42 LRRC59 LRRC7 LRRC8A LRRC8C LRRN1 LRRN3 LSM11 LSR LTBR LUC7L3 LUM LURAP1L LYPLA2 LYSMD2 LYSMD3 MAEA MAML2 MAP2K7 MAP3K14 MAP3K3 MAP4 MAP4K5 MAP6 MAP7D1 MAPK6 MAPRE3 MARCKSL1 MARK1 MARK3 MARS1 MAT2A MAT2B MAX MBD6 MBNL1 MCF2L ME1 MED25 MED29 MEF2C MEF2D MEIS2 MEOX2 METTL18 MFSD2A MICAL1 MIER3 MIF4GD MINDY3 MKNK1 MKRN1 MLLT10 MLLT3 MMP16 MMP21 MOB4 MOSPD3 MPZ MRPL55 MRPS15 MRPS23 MRPS27 MSANTD3 MST1 MSTN MT3 MTA1 MTERF4 MTF2 MTHFD2 MTHFS MTMR3 MTMR4 MTOR MTRF1L MTX1 MUTYH MVP MXD4 MYB MYCBPAP MYCL MYCN MYH1 MYH10 MYH14 MYL7 MYO1B MYOD1 MYOG MYOZ1 NAA20 NAA30 NAA38 NAB2 NABP2 NACC1 NACC2 NAMPT NAP1L1 NASP NAV3 NBEA NCDN NCOA5 NCOA6 NCOR1 NDRG3 NDUFAF2 NDUFB7 NDUFS6 NECAB3 NEFM NEGR1 NEK9 NEMF NEO1 NEUROD1 NEUROD6 NEUROG2 NFATC2IP NFIA NFIB NFKBID NFYC NGFR NHERF1 NHLH2 NID2 NKTR NKX2-1 NLGN2 NLRP14 NMRK2 NNAT NNMT NOL11 NOP56 NOTCH2 NPAS1 NPTN NPTX1 NR1H3 NR2F2 NR6A1 NRBP1 NRDE2 NRN1L NRP2 NSG1 NSG2 NSMAF NSMF NT5C NTF3 NTRK1 NUAK2 NUDT14 NUFIP2 NUMB NUMBL NUP153 NUPR1 NYAP1 NYAP2 OAZ2 OAZ3 ODAD3 ODC1 ODF4 ODR4 OLFML2B OMG ONECUT1 OPRK1 OPRM1 OSBPL3 OSBPL5 OSBPL8 OSER1 OSR1 OTOA OTUD4 OTX2 OXSR1 P2RX2 PABPC4 PAK4 PALD1 PALM2AKAP2 PALS2 PAM PAPOLG PAPSS1 PARD6A PARP16 PARP6 PASK PCF11 PCM1 PCMT1 PCNA PCOLCE PDCD10 PDE7B PDGFRA PEA15 PELP1 PER1 PER2 PEX13 PEX5L PFKFB3 PFN1 PGAM2 PGF PGLYRP1 PHACTR3 PHAF1 PHC2 PHF12 PHF2 PHOX2A PHYHIPL PIANP PIK3CB PITPNB PKIA PKNOX2 PKP4 PLAC9 PLAGL2 PLCD3 PLCG2 PLEKHA5 PLEKHA6 PLEKHF2 PLEKHG5 PLEKHH1 PLEKHO1 PLK2 PLK3 PLLP PLPPR2 PLPPR4 PLTP PLXND1 PNOC POLB POLD1 POLD2 POLE4 POLR2I POLR2J POLR3E POLRMT POMC POMGNT1 POR POSTN POU4F2 PPDPF PPFIA3 PPIF PPIP5K1 PPM1A PPM1D PPM1J PPP1R14A PPP1R17 PPP1R1C PPP1R37 PPP1R3A PPP2CA PPP2CB PPP3CA PPP3CB PPP3CC PPP4R3A PPP4R4 PPP6C PRDM1 PRELID3B PREP PRKAR1A PRKAR2B PRKCB PRKCD PRKCH PRKRA PRL PRMT1 PRMT2IP PRMT6 PRPF3 PRPF38B PRR12 PRRX1 PRSS23 PRSS3 PRSS8 PRUNE1 PSD3 PSKH1 PSMA5 PSMA6 PSMB2 PSMC1 PSMC3 PSMC5 PSME4 PTBP1 PTBP2 PTBP3 PTDSS2 PTGES3L-AARSD1 PTGFRN PTH1R PTHLH PTPN11 PTPN12 PTPN13 PTPN21 PTPN23 PTPN5 PTPN6 PTPN9 PTPRC PTPRE PTPRK PTTG1 PUM1 PUM2 PURG PXDC1 PXDN PXN QARS1 QSOX1 QTMAN RAB14 RAB1A RAB21 RAB28 RAB34 RAB3A RAB5C RAB6B RABAC1 RABGEF1 RAC3 RAD17 RAD23A RAD51 RAG2 RAI1 RALY RAMP2 RANBP10 RANBP9 RANGRF RAP1A RAP1GAP2 RAP1GDS1 RAPGEF4 RARB RARS1 RASD2 RASGEF1C RASIP1 RASSF2 RBBP6 RBL2 RBM15 RBM18 RBM39 RBM42 RBM48 RBM5 RBMS1 RCHY1 RDH10 RDX REC8 REG1A RELCH RETREG3 REV1 REV3L RFX4 RFX5 RFX6 RGL1 RGS17 RGS4 RHBDF2 RHOA RHPN2 RIPK3 RIPOR1 RLIG1 RMND1 RND3 RNF114 RNF121 RNF123 RNF13 RNF130 RNF145 RNF214 RNF220 RNF25 RNF38 RNF4 RNF43 RNF44 RNPEPL1 ROR2 RPA1 RPH3A RPIA RPL19 RPL35 RPL4 RPS11 RPS15 RPS5 RPS6 RPS8 RRAS RRP9 RSBN1 RSF1 RSPH14 RTN2 RUNX1T1 RUSC2 RWDD3 RYBP S100A13 S100A4 S100A6 S100A8 S100PBP SAMD7 SANBR SAR1B SARM1 SASH1 SBSN SCAF1 SCAP SCN3B SDAD1 SDC4 SDR39U1 SEC11A SEC16A SEC24D SEC61B SEC62 SEMA3F SEMA4C SEMA4D SEMA4F SEMA6D SENP6 SEPTIN4 SEPTIN7 SERBP1 SERINC1 SERINC4 SERP1 SERPINA1 SERPINB1 SERPINE2 SEZ6L2 SF3B1 SFI1 SFSWAP SFTPD SGK3 SH2B1 SH2B3 SH2D3C SH3GL3 SH3GLB1 SHC1 SHFL SIAH1 SIGLEC10 SIN3A SIPA1L2 SKA2 SKIDA1 SLC12A5 SLC16A1 SLC17A9 SLC1A2 SLC22A23 SLC24A2 SLC25A12 SLC25A25 SLC25A26 SLC25A42 SLC26A11 SLC26A3 SLC27A3 SLC2A1 SLC2A4 SLC31A1 SLC31A2 SLC32A1 SLC34A1 SLC35D1 SLC35H1 SLC37A2 SLC39A1 SLC39A5 SLC39A8 SLC43A2 SLC4A2 SLC67A1 SLC71A1 SLCO4C1 SLMAP SMAD6 SMARCA5 SMARCD2 SMARCD3 SMCO4 SMG7 SMOX SMURF2 SNAI1 SNAP25 SNRK SNRPA SNTA1 SNX1 SNX16 SNX19 SNX7 SOCS3 SORD SOST SOX12 SOX5 SP8 SPAG5 SPATA2 SPATA25 SPATA32 SPDYA SPEM2 SPMAP2 SPOCK3 SPP1 SPPL2B SPRED1 SPRY1 SPRYD7 SPSB1 SRC SRGAP3 SRRT SRSF1 SRSF4 SRSF5 SRSF6 SSB ST18 ST3GAL2 ST3GAL4 ST6GALNAC6 STAB1 STAG1 STAT3 STC1 STOM STRADB STRBP STRN3 STX1A SUCO SUGCT SULF2 SUMO1 SUPT20H SUZ12 SWSAP1 SYDE1 SYMPK SYNCRIP SYT2 SYTL1 TACC2 TACO1 TADA1 TAF12 TAF4 TAF5L TAL1 TALDO1 TAMM41 TANC2 TANK TAOK2 TASOR2 TASP1 TBC1D10A TBC1D13 TBC1D14 TBC1D9B TBCB TBK1 TBX2 TCEA2 TDG TEK TENT2 TENT4A TEX2 TFAP2C TFAP2D TGFB3 THAP1 THAP12 THAP2 THSD7B TIMM50 TINAGL1 TLCD3B TLE6 TLK1 TLN1 TLN2 TM4SF20 TMCO5A TMEM120A TMEM126A TMEM131 TMEM135 TMEM160 TMEM163 TMEM165 TMEM169 TMEM198 TMEM205 TMEM209 TMEM25 TMEM33 TMEM39B TMEM41B TMEM67 TMEM9B TMIE TMOD4 TMSB10 TNC TNFAIP1 TNFRSF1A TNN TNNC1 TNP1 TNPO1 TNPO3 TNRC6C TNS1 TOGARAM1 TOX TOX3 TP53BP1 TP53BP2 TP53I13 TPI1 TRAK2 TRHDE TRIM2 TRIM3 TRIM37 TRIM41 TRIM42 TRIM60 TRIP11 TRIR TRMT1 TRMT10B TRPM7 TSC22D2 TSC22D4 TSG101 TSGA10 TSPAN15 TSPAN9 TSPOAP1 TSSK3 TTC13 TTC28 TTC39A TTC7B TTF2 TTYH1 TTYH3 TUBB2A TUBGCP3 TULP3 TUT7 TWIST1 TYRO3 U2SURP UACA UBALD2 UBAP2L UBC UBE2D1 UBE2E3 UBE2J1 UBE2M UBE2Q1 UBE2R2 UBE2W UBE4A UBFD1 UBL7 UBQLN1 UCK2 UCP3 UGGT1 UGP2 UHMK1 ULK1 ULK2 UNC5A UNK UPF2 UQCRC1 USO1 USP1 USP10 USP21 USP33 USP46 USP8 UTS2 VAMP3 VAPB VASH2 VAT1 VAT1L VAV3 VDAC3 VEZF1 VIP VNN1 VOPP1 VPS26B VSIG2 VSNL1 VTN WAPL WASF1 WASL WBP11 WBP2 WDR18 WDR62 WDTC1 WIF1 WNT3A WNT5B WRNIP1 WSB1 WWC1 XPO1 YBX1 YBX3 YIPF2 YME1L1 YTHDC1 YY1 ZAR1 ZBTB1 ZBTB18 ZBTB5 ZBTB7A ZC3H15 ZCCHC10 ZCCHC24 ZCCHC7 ZCCHC8 ZCWPW1 ZDHHC17 ZDHHC5 ZEB2 ZER1 ZFAND6 ZFC3H1 ZFHX3 ZFYVE16 ZIC1 ZMYND11 ZNF143 ZNF207 ZNF217 ZNF248 ZNF281 ZNF32 ZNF346 ZNF362 ZNF385B ZNF423 ZNF436 ZNF446 ZNF451 ZNF48 ZNF512B ZNF644 ZNF646 ZNF771 ZNF785 ZNF800 ZNF830 ZNFX1 ZP2

Column: 1471-2105-8-174-S1.txt--m_54
Genes (1247): AADAT ABHD1 ABHD11 ABHD8 ABI2 ACAD8 ACAP1 ACBD3 ACBD6 ACE ACLY ACOT13 ACOX2 ACP6 ACTA1 ACTL6B ACTR3 ACTR6 ACVR2B ADAM18 ADAM22 ADAMTS4 ADCY4 ADGRA2 ADGRB3 ADGRL3 ADM ADORA2B AEBP2 AGRN AGRP AHI1 AKAP1 AKAP9 AKR1A1 AKT1 AKTIP ALAS1 ALDH16A1 ALOX12B ALOX5AP AMBP AMPD2 AMPH ANGPTL1 ANK3 ANO4 ANP32A AP3B1 AP4M1 APEH APH1A APOC1 APPBP2 ARF1 ARF5 ARHGAP15 ARHGAP18 ARHGAP5 ARHGDIA ARHGEF11 ARHGEF2 ARID3B ARID4B ARL4D ARL6IP6 ARL8B ARMC7 ARPC2 ASB17 ASCL1 ASIP ASL ASPN ASPSCR1 ATOH8 ATOSB ATP1A1 ATP1A3 ATP1B1 ATP1B2 ATP2A1 ATP2A2 ATP2A3 ATP2B2 ATP5F1E ATP5ME ATP6V0A2 ATPAF1 ATRN ATXN7L3 AXL AZI2 B3GALT2 B4GALNT1 B4GALT1 B4GALT3 BAHD1 BAP1 BARHL1 BAZ1B BCAM BCAP29 BCAR3 BCL2L11 BCL2L2 BCL9 BDNF BHLHE22 BIN3 BLCAP BLM BMAL1 BMP6 BNIP2 BOD1L1 BPIFB2 BRD3 BTF3 BTG1 BTG2 BUB3 C1QC C2CD2L CA11 CA14 CACNA1C CACNA1G CACNA2D2 CACNB4 CALD1 CAMK1 CAMK2D CAMK2G CAMP CAMTA1 CAMTA2 CANX CAP1 CAPG CAPRIN1 CAPZA2 CARD14 CARM1 CASP6 CATSPER3 CBFA2T2 CBFB CBLN4 CCAR1 CCAR2 CCKBR CCL1 CCL20 CCNC CCNE2 CCNG1 CCT3 CD3D CD63 CD69 CD9 CDC14A CDC20 CDCA4 CDH11 CDH13 CDH3 CDK13 CDK17 CDK2 CDKN2D CDX2 CEBPB CELA3B CELF1 CEP170B CEP44 CERS2 CFL2 CHCHD1 CIRBP CITED2 CIZ1 CLDN11 CLDN7 CLEC3B CLK2 CLK3 CLK4 CMTM8 CNFN CNIH1 CNTFR COBL COBLL1 COL18A1 COL19A1 COL1A1 COL1A2 COL27A1 COL4A1 COL5A1 COPS7B CORIN CORO1C COX4I1 COX5A COX6A1 COX6A2 COX6B1 CPEB1 CPEB4 CPXM1 CPXM2 CRABP1 CREB1 CRH CRK CRMP1 CROT CRY1 CRYAB CRYBA1 CRYBA2 CRYBB3 CRYGB CRYGD CSF3 CSK CSN2 CSPG4 CSRNP1 CTCF CTDNEP1 CTDSP1 CTDSPL CTH CTNNB1 CTRC CTTNBP2 CUL4A CXCL14 CXCL3 CYLD CYP20A1 CYP24A1 CYP26B1 CYTH2 CYTH3 CYTIP DAG1 DALRD3 DAZAP1 DBNL DCAF6 DCHS1 DCTN6 DDIT4 DDX41 DDX42 DDX5 DDX6 DEDD DEDD2 DEFB126 DENND2B DGKB DHRS9 DHX15 DHX35 DIRAS1 DKKL1 DLG4 DLGAP4 DLX2 DLX5 DMAP1 DNAJA1 DNAJA2 DNAJB9 DNAJC13 DNAJC2 DNAJC7 DNM1 DNMT3B DOC2A DOCK7 DPEP2 DPEP3 DPP6 DPYSL4 DTX3 DUSP10 DUSP4 DUSP6 DUSP8 DYNC1I1 DYRK1B E2F1 E2F3 E2F5 E2F7 EBF3 ECEL1 ECH1 ECM1 ECM2 ECPAS ECT2 EDEM1 EEA1 EEF1A2 EEF1E1 EFEMP1 EFHD2 EFNB2 EGR2 EHD4 EHMT1 EIF3K EIF4E3 EIF4ENIF1 EIF4G2 EIF4G3 EIF5A ELAVL1 ELAVL2 ELAVL4 ELF2 ELF5 ELK3 ELL ELMOD2 ELOVL1 EML1 EML2 EN1 EN2 ENAH ENDOG ENO3 EPC2 EPHA7 EPHB1 EPHB4 EPN2 ERBIN EREG ERI3 ETFB ETS1 EWSR1 EXOC1 EXOC4 EXOSC10 EZH1 EZH2 F12 F2 FABP1 FABP3 FAM135A FAM24B FASLG FBH1 FBN1 FBRS FBXL5 FBXO30 FBXO33 FBXO34 FBXO6 FBXW11 FBXW2 FBXW7 FCHO2 FDFT1 FDPS FEZ1 FEZF2 FGD5 FGF18 FGF19 FGF21 FGF5 FGF7 FGFR1 FHL2 FIS1 FLOT2 FLRT3 FLT1 FNBP4 FNDC3A FNDC5 FOLR1 FOS FOXA1 FOXA3 FOXF2 FOXG1 FOXM1 FOXO1 FPGS FRMD4A FRMPD1 FSCN1 FSCN3 FUBP1 FURIN FXR1 FYRD1 FZD3 FZD7 G2E3 GABRA2 GABRB2 GABRB3 GABRG1 GADD45A GADD45G GALNT18 GALNT7 GAS6 GATA2 GBA2 GCLC GDF3 GDF6 GEM GET3 GGA3 GIP GIT1 GMEB2 GMIP GNA12 GNAI2 GNAS GNAT1 GNB2 GNL2 GOLT1B GOPC GPD2 GPHN GPR83 GPS2 GPSM2 GRB10 GRIN3A GRM3 GSC GSTA1 GZMM H2AZ2 HACD1 HAND1 HAND2 HBE1 HBP1 HCRT HERC2 HEY1 HHIP HIF1A HIF3A HIPK1 HIVEP2 HJV HMBS HMGCR HMGN3 HMGXB4 HNF1B HNRNPA2B1 HNRNPA3 HNRNPDL HNRNPH1 HOMER1 HOXA10 HOXA5 HOXB6 HOXD10 HOXD3 HSPB1 HSPD1 HTRA3 HYAL1 HYAL2 IARS1 ICA1 ICAM5 ID2 ID4 IFI30 IFITM3 IGDCC3 IL10 IL11 IL13 IL1R2 IL2 IL23A IL2RA IL38 IL5 IL9 ILF3 ILKAP IMPDH1 INHBB INHBE INPP5J INS IPMK IPO4 IRS1 IRX2 IRX5 ISCU ISL2 ITGA2B ITGA3 ITM2C ITPKC ITPR1 JAG1 JAG2 JARID2 KAT2A KAT6B KAT7 KBTBD2 KCNH2 KCNJ2 KCNK1 KCNK3 KCNS3 KDM3A KDM4A KIF22 KIF26A KIF2A KIF3B KIRREL3 KLF11 KLF15 KLF4 KLHL10 KLHL18 KLHL2 KLHL20 KLHL29 KLHL7 KMT2E KMT5C KPNA4 KPNB1 KRT14 KRT16 KRTCAP2 KRTCAP3 LAG3 LAMC1 LAT LCN1 LEF1 LGALS4 LGI3 LHX2 LHX4 LIMK2 LIN28A LIN7C LIN9 LINGO1 LMO1 LMO2 LMO4 LMTK1 LNPK LOXL2 LPIN1 LRIG1 LRP1 LRP1B LRP6 LRRC19 LRRC7 LRRN1 LRRN3 LRRTM3 LSM11 LTBR LTC4S LUM LYPLA2 MAEA MAP3K14 MAP3K3 MAP4K5 MAP6 MAPK6 MAPRE3 MARCKS MARCKSL1 MARK1 MARK3 MAT2A MAT2B MAX MBD6 MBNL1 MCF2L ME1 MED29 MEF2C MEF2D MEIS2 MEOX2 MIA MICAL1 MKNK1 MKRN1 MLLT10 MLLT3 MMP16 MMP21 MOB4 MOSPD3 MPZ MRPL55 MRPS15 MRPS23 MRPS27 MST1 MSTN MT3 MTA1 MTHFD2 MTHFS MTMR3 MTMR4 MTOR MTRF1L MTX1 MUTYH MVP MXD4 MYB MYCBPAP MYCL MYCN MYH1 MYH10 MYH14 MYH4 MYL7 MYO19 MYO1B MYOD1 MYOG MYOZ1 NAB2 NACC1 NACC2 NAMPT NAP1L1 NASP NAV3 NAXE NBEA NCDN NCOA5 NCOA6 NCOR1 NDRG3 NDUFB7 NDUFS6 NECAB3 NEFM NEGR1 NEMF NEO1 NEUROD1 NEUROD6 NEUROG2 NFATC2IP NFIA NFIB NFYC NGFR NHERF1 NHLH2 NID2 NKTR NKX2-1 NLGN2 NLRP14 NMRK2 NNAT NNMT NOL7 NOP56 NOTCH2 NPAS1 NPTN NPTX1 NR1H3 NR2F2 NR6A1 NRBP1 NRP2 NSMAF NSMF NT5C NTF3 NTRK1 NUDT14 NUMB NUMBL NUP153 NUP62 OAZ2 OAZ3 ODC1 ODF4 OLFML2B OMG ONECUT1 OPRK1 OPRM1 OSBPL3 OSBPL5 OSBPL8 OSR1 OTOA OTX2 OXSR1 P2RX2 PABPC4 PAK4 PAK6 PALD1 PALM2AKAP2 PAM PAPOLG PAPSS1 PARD6A PARP16 PARP6 PASK PCM1 PCMT1 PCNA PCOLCE PDCD10 PDE7B PDGFRA PEA15 PEG3 PER1 PER2 PEX13 PEX5L PFKFB3 PFN1 PGAM2 PGF PGLYRP1 PHACTR3 PHC2 PHF12 PHF2 PHOX2A PHYHIPL PIK3CB PITPNB PKIA PKNOX2 PKP4 PLAC9 PLAGL2 PLCD3 PLCG2 PLEKHA5 PLEKHA6 PLEKHF2 PLEKHH1 PLK2 PLK3 PLOD2 PLTP PLXND1 PNOC POLB POLD1 POLD2 POLE4 POLR2I POLR2J POLR3D POLR3E POLRMT POMC POR POSTN POU4F2 PPFIA3 PPIF PPM1A PPM1D PPP1CB PPP1R14A PPP1R1C PPP1R26 PPP1R3A PPP2CA PPP2CB PPP2R2A PPP3CA PPP3CB PPP3CC PPP4R3A PPP4R4 PPP6C PRDM1 PREP PRKAR1A PRKAR2B PRKCB PRKCD PRKCH PRKRA PRL PRMT1 PRMT6 PRR12 PRRX1 PRSS23 PRSS3 PRSS8 PRUNE1 PSD3 PSENEN PSKH1 PSMA5 PSMA6 PSMB2 PSMC1 PSMC3 PSMC5 PSME4 PTBP1 PTBP2 PTBP3 PTDSS2 PTGFRN PTH1R PTHLH PTPN11 PTPN12 PTPN13 PTPN21 PTPN23 PTPN5 PTPN6 PTPN9 PTPRC PTPRE PTPRK PTTG1 PUM1 PURG PXN RAB14 RAB1A RAB21 RAB28 RAB34 RAB3A RAB5C RAB6B RABAC1 RAC3 RAD17 RAD23A RAD51 RAD51D RAG2 RAI1 RALY RAMP2 RANBP10 RANBP9 RAP1A RAP1GAP2 RAP1GDS1 RAPGEF4 RARB RARS1 RASD2 RASGEF1C RASIP1 RASSF2 RBBP6 RBL2 RBM15 RBM18 RBM39 RBM5 RBMS1 RCHY1 RDH10 RDX REC8 REG1A RELCH REPIN1 REV1 REV3L RFX4 RFX5 RFX6 RGL1 RGS17 RGS4 RHBDF2 RHOA RHPN2 RIPK3 RND3 RNF103 RNF114 RNF121 RNF123 RNF13 RNF130 RNF25 RNF38 RNF4 RNF44 RNPEPL1 ROR2 RPA1 RPH3A RPIA RPL19 RPL35 RPL4 RPS11 RPS15 RPS5 RPS6 RPS8 RRAS RSBN1 RSF1 RSPH14 RTN2 RUNX1T1 RUSC2 RWDD3 RYBP S100A13 S100A4 S100A6 S100A8 SAMD7 SAR1B SASH1 SCN3B SDAD1 SDC4 SEC11A SEC16A SEC24D SEC62 SEMA3F SEMA4C SEMA4D SEMA4F SEMA6D SENP6 SEPTIN4 SEPTIN7 SERPINA1 SERPINB1 SERPINE2 SERPINF2 SEZ6L2 SF3B1 SFI1 SFSWAP SFTPD SH2D3C SH3GL3 SHC1 SIAH1 SIGLEC10 SIN3A SIPA1L2 SKA2 SLC12A5 SLC16A1 SLC1A2 SLC24A2 SLC25A12 SLC25A25 SLC25A26 SLC26A11 SLC26A3 SLC27A3 SLC2A1 SLC2A4 SLC31A1 SLC31A2 SLC34A1 SLC35D1 SLC35H1 SLC37A2 SLC39A5 SLC39A8 SLC43A2 SLC4A2 SLC67A1 SLC71A1 SLCO4C1 SLMAP SMAD6 SMARCA5 SMARCD2 SMARCD3 SMOX SMURF2 SNAI1 SNAP25 SNRPA SNTA1 SNX1 SNX16 SNX19 SNX7 SOCS3 SORD SOST SOX18 SOX5 SP8 SPAG5 SPATA2 SPMAP2 SPOCK3 SPP1 SPRED1 SPRY1 SRC SRGAP3 SRSF1 SRSF4 SRSF5 SRSF6 SSB ST18 ST3GAL4 STAB1 STAG1 STARD10 STAT3 STC1 STOM STRADB STRBP STRN3 STX1A SULF2 SUMO1 SUPT20H SUZ12 SYMPK SYNCRIP SYT2 SYTL1 TACC2 TAF12 TAF4 TAF5L TAGLN2 TAL1 TALDO1 TANK TAOK2 TBC1D10A TBC1D14 TBCB TBK1 TBX2 TCEA2 TDG TEK TENT2 TENT4A TFAP2C TFAP2D TGFB3 THAP1 THAP12 TIMM50 TLE6 TLK1 TMEFF1 TMEM25 TMEM33 TMEM39B TMEM41B TMIE TMOD4 TMSB10 TNC TNFAIP1 TNFRSF1A TNFRSF25 TNN TNNC1 TNP1 TNPO1 TNPO3 TNRC6C TOGARAM1 TOX3 TP53BP1 TP53BP2 TRAK2 TRIM2 TRIM3 TRIM37 TRIM41 TRIM42 TRIM60 TRIM69 TRIP11 TRMT10B TRPM7 TSC22D2 TSC22D4 TSG101 TSGA10 TSPOAP1 TSSK3 TTC13 TTC7B TTF2 TTYH1 TTYH3 TUBGCP3 TULP3 TUT7 TWIST1 TYRO3 UACA UBAP2L UBC UBE2D1 UBE2E3 UBE2J1 UBE2M UBE2R2 UBE4A UBQLN1 UCK2 UCP3 UGGT1 UGP2 UHMK1 ULK1 ULK2 UNC5A UPF2 UQCRC1 USP1 USP10 USP21 USP8 UTS2 VAMP3 VAPB VAT1 VAV3 VDAC3 VEZF1 VIP VNN1 VSIG2 VSNL1 VTN WAPL WASF1 WASL WBP1 WBP11 WBP2 WDR18 WDTC1 WIF1 WNT3A WNT5B WRNIP1 WSB1 XPO1 YBX3 YME1L1 YY1 ZAR1 ZBTB1 ZBTB18 ZBTB5 ZCCHC10 ZCCHC7 ZCCHC8 ZCWPW1 ZDHHC17 ZDHHC5 ZEB2 ZFAND6 ZFHX3 ZFP36 ZFYVE16 ZIC1 ZMYND11 ZNF143 ZNF207 ZNF217 ZNF248 ZNF281 ZNF32 ZNF346 ZNF385B ZNF423 ZNF436 ZNF451 ZNF48 ZNF580 ZNF644 ZNF646 ZP2

Column: 1471-2105-8-174-S10.txt--AAAAG
Caption: the two methods are available in the supplementary material [see Additional files 8, 9, **10**]  Additional file 10List of 5-mers displaying conserved overrepresentation in 3' UTRs. As in additional file 1  Click here for file
Genes (1092): AADAT AARS1 ABCA5 ABCB6 ABCB9 ABCG4 ABHD17C ABHD8 ABR ACADS ACADVL ACAP3 ACHE ACOT11 ACP7 ACTC1 ACTL6A ACTN4 ACVR1 ACVR2A ADAM11 ADAM12 ADAMTS4 ADAMTS7 ADAP1 ADGRA2 ADGRL1 ADIPOR1 ADM ADORA1 ADPGK AFG2A AGAP3 AGFG1 AGO1 AGTRAP AHCYL2 AHSA1 AKAP6 AKT2 AKT3 ALDH1A2 ALX1 ANGPTL1 ANGPTL3 ANK1 ANKRD10 ANO1 ANO2 ANP32A AP1M1 AP2S1 AP3B2 APBA2 APEH API5 AQP3 ARB2A AREL1 ARF1 ARF5 ARHGAP22 ARHGAP29 ARHGAP33 ARHGDIA ARHGEF10L ARHGEF2 ARHGEF3 ARID3B ARID4B ARL2BP ARL8A ARL8B ARMH4 ASCL1 ASIC2 ASIC4 ASIP ASPNAT ASTN2 ATG9A ATN1 ATP1A3 ATP1B2 ATP2A2 ATP2B2 ATP6V0A1 ATXN1 ATXN7L2 ATXN7L3 AVP AXL B3GAT2 B4GALNT2 B4GALT1 B4GALT2 BAHD1 BARHL1 BARX1 BCL11B BCL2 BCL7C BDH2 BEST2 BHLHE40 BICD2 BIRC5 BLCAP BLTP2 BMI1 BNIP2 BOD1L1 BST1 BTBD10 BTBD2 BTG1 BTG2 C15orf62 C1QL2 C1QTNF4 C1orf198 C2CD2L CA12 CACNA1E CACNA1G CACNA2D2 CACNB4 CADM4 CADPS CADPS2 CALB1 CALR CALU CALY CAMK2B CAMK2D CAMK2G CAMKV CAMTA2 CAP1 CAPN10 CAPS2 CASC3 CASP2 CASQ1 CAV2 CBFB CBX1 CC2D1A CCAR2 CCDC126 CCDC9B CCL20 CCM2L CCNB1 CCNC CCND1 CCNE2 CD37 CD38 CD63 CD69 CD9 CDC40 CDC42BPB CDH1 CDH11 CDK13 CDK17 CDK19 CDKN2A CDKN2D CDS2 CDV3 CEBPG CELF3 CENPK CENPN CEP135 CEP350 CEP44 CEP83 CERS2 CHCHD1 CHMP7 CHPF CHRNA3 CHRNB2 CHST15 CHTF8 CIAO2A CIAO2B CIAPIN1 CIC CISD2 CITED2 CLDN11 CLINT1 CLIP1 CLK2 CLPTM1 CLPTM1L CLPX CLSTN3 CLUH CMTM8 CNGB1 CNOT6 CNOT8 CNTFR CNTN4 COBLL1 COL1A1 COL1A2 COX6A1 CPA6 CPEB2 CPEB4 CPNE2 CPNE4 CPSF6 CRISPLD2 CRYAB CRYL1 CS CSK CSN2 CSNK1G2 CSTF3 CTDSP1 CTF1 CTNND1 CTNS CTSK CUL1 CX3CL1 CXXC4 CYB561D1 CYB5B CYGB CYP26B1 CYP2S1 CYP4A11 CYTH1 CYTH2 CYTH3 DAB2IP DARS1 DAZAP1 DBF4 DCAF1 DDIT4 DDX27 DEDD DEDD2 DEK DENND4B DEPDC1 DEPDC7 DES DFFB DGKB DGUOK DHX15 DKK3 DLG5 DLGAP4 DLX2 DMRTA2 DNAJA1 DNAJB2 DNAJB5 DNAJC16 DNAJC6 DNM1 DNMT3B DOCK4 DPYD DR1 DRAM2 DUSP8 DYRK1B E2F1 EBF3 ECPAS EDEM1 EDIL3 EEF1A2 EEF1E1 EFNB2 EGLN1 EGR4 EI24 EIF2S1 EIF4G3 ELAVL2 ELMO1 ELOF1 EMC3 EMC7 EMC9 EML2 EN2 ENG ENSA EPC2 EPHA2 EPHA8 EPHB1 EPHB6 EPN1 EPN2 EPN3 ERBIN ERCC1 EREG ERG28 ERGIC3 ERI3 ERLIN2 ERMN ERP44 ESF1 ESRP2 ETS1 EVA1A EWSR1 EXD2 EXOC5 EXOSC10 F2RL2 FA2H FAM110A FAM110B FAM117A FAM13A FAM13C FAM222A FAM241A FAM241B FAM3C FAR1 FBF1 FBN1 FBRS FBRSL1 FBXL19 FBXO30 FBXO33 FBXO34 FCHO2 FCHSD2 FEZF2 FGD6 FGF18 FGF19 FGFR2 FHIP2B FKBP4 FKBP8 FLRT3 FNDC4 FOS FOSL2 FOXA3 FOXG1 FOXJ1 FPGS FRAS1 FRK FRMD4A FSCN1 FSTL3 FUBP1 FURIN FUT7 FXR1 G2E3 GABRA1 GABRG1 GABRP GADD45B GADD45G GALC GALNT15 GALNT3 GALNT7 GAPT GATA2 GATA3 GATAD2B GCDH GDF1 GDF6 GFPT2 GGA3 GGT7 GID4 GIT1 GJB2 GLRB GLS GLTPD2 GLUL GNA12 GNAI2 GNB3 GOPC GORASP2 GPATCH8 GPBP1L1 GPC1 GPCPD1 GPHN GPR153 GPR37 GPR83 GRB10 GRIA2 GUCD1 GULP1 GYS1 HACL2 HAND1 HAND2 HAP1 HAS3 HCN2 HDAC11 HDIP1 HECW2 HERC2 HERPUD1 HGF HIF1A HIF3A HIKESHI HIVEP2 HLF HNF1A HNRNPA2B1 HNRNPK HNRNPUL1 HOMER1 HOOK2 HOXA1 HOXA11 HOXA5 HOXD3 HPCAL4 HSPB6 HSPB7 HSPD1 HSPG2 HTR2A HYCC1 HYCC2 ID2 IFIH1 IGDCC4 IGF2 IGFBP2 IGFBP3 IGSF21 IL10 IL11 IL24 IL6R IL9 ILF3 ILK IMMP1L IMPDH1 INTS6 IP6K1 IQSEC3 ISL2 ISLR ISM1 ITGAV ITPKC JARID2 JDP2 JMY KCNAB2 KCNE3 KCNH2 KCNK1 KCNQ2 KCTD10 KCTD13 KDELR1 KDF1 KDM6B KIF18A KIF1B KIF26A KIF2A KIF3B KLHL2 KLHL5 KLK10 KMT2A KMT2C KMT5C KPNA3 KPNA4 KPNB1 KRCC1 KRIT1 KRT34 LAG3 LAMA2 LAP3 LAPTM5 LASP1 LEF1 LHFPL2 LHX2 LIMD1 LIMK1 LIMK2 LIN28A LIN7C LINGO1 LIPE LLGL2 LMTK1 LPCAT1 LRATD1 LRBA LRIG1 LRIG3 LRP6 LRRC18 LRRC7 LRRIQ3 LRRN1 LUM LYPLA2 LYVE1 LZTS3 MACROH2A2 MAGI1 MALL MAN1B1 MANEA MAP1B MAP2K4 MAP2K7 MAP3K14 MAPK10 MAPK6 MAPK8 MAPK8IP1 MAPRE3 MARCKSL1 MARK3 MARVELD2 MAT2A MAX MAZ MBNL1 MCEMP1 MDK MED21 MED25 MEF2D MEGF8 METAP1 METAP2 METTL9 MFSD2A MGAT1 MGAT4B MICAL2 MIER2 MIER3 MIGA2 MINK1 MIS18BP1 MLEC MLH3 MLXIP MMP2 MMP24 MMP3 MMS22L MOB2 MRE11 MSANTD3 MSI2 MSTN MTA1 MTAP MTCL2 MTHFR MTMR4 MTUS1 MVD MYF5 MYH14 MYLK2 MYOD1 MYOZ1 MYT1 N4BP3 NAF1 NAV3 NBEAL2 NCDN NCK1 NCKAP1 NCLN NCOA5 NCOA7 NCOR2 NECAB1 NECTIN4 NEFM NEK1 NEK9 NEO1 NES NET1 NEUROD1 NEUROD6 NEUROG2 NFATC3 NFIB NFIX NFKBID NFX1 NFYC NGFR NGLY1 NHERF1 NHERF4 NHLH2 NIBAN2 NID1 NLRP14 NMU NOP58 NPRL2 NR2F2 NR4A2 NR5A1 NR6A1 NRGN NRP2 NSG1 NSMF NTRK1 NTSR1 NUAK2 NUCB1 NUMBL NUP153 NUP188 NYAP1 OAZ2 ODAM OLFM2 OMG ORC5 OSBPL8 OSR1 OSTM1 P2RX1 PA2G4 PAK1 PALM PALM2AKAP2 PALS1 PARP12 PATZ1 PBRM1 PBX1 PCMT1 PCNT PDCD10 PDE3A PDE4D PDK2 PDS5B PEA15 PEX11B PFN1 PGAP3 PGM2L1 PHAF1 PHC2 PHF12 PHF19 PHF2 PHLDB1 PHOX2B PHTF1 PHTF2 PHYHIPL PI15 PI4K2B PIANP PIAS3 PIAS4 PIK3R3 PIP4K2C PIP4P1 PIP5K1A PITPNM2 PITX1 PLAGL2 PLD3 PLEK PLEKHH3 PLPPR2 PLTP PMEPA1 PNN PODN PODXL2 POLE3 POLE4 POLR2A POMP POU2F3 PPDPF PPFIA3 PPIP5K1 PPP1R37 PPP1R3B PPP2R3A PPP3CB PPP3CC PPP5C PREP PRKACA PRKAG2 PRPF38B PRPF39 PRRG2 PSKH1 PSMD11 PSME3 PTBP1 PTBP2 PTBP3 PTGES2 PTGFR PTGFRN PTH1R PTHLH PTP4A1 PTPA PTPRN PTPRT PUM1 PUM2 PXN QRICH1 RAB1A RAB21 RAB22A RAB27A RAB3A RAB5B RAB5C RAB6A RAC3 RAMP3 RANGRF RAP1A RAP1GAP RAP1GDS1 RAPGEF1 RAPGEFL1 RARA RASGEF1C RASL10A RBM15 RBM38 RBM39 RC3H1 RCHY1 RDH10 RELT REM2 RER1 REV1 REV3L REXO1 RFNG RFX4 RGP1 RGS13 RGS18 RGS9 RHBDF1 RHCG RHEB RHOBTB1 RHOH RHOV RIC3 RIMS4 RLIG1 RNF11 RNF111 RNF126 RNF13 RNF185 RNF220 RNF38 RNF44 RORA RPH3A RPL22 RUFY3 RUNDC3B RUSC1 RYK S100PBP S1PR1 SAMD14 SARM1 SAYSD1 SCAF1 SCN4B SCP2 SCRN3 SCT SDC3 SDC4 SDK1 SEC14L2 SEC24D SEC61A1 SECISBP2 SEMA3E SEMA6C SEMA7A SEPTIN1 SEPTIN11 SERPINB2 SETD1A SGIP1 SGK3 SH2B1 SH2B3 SH3BP4 SH3TC1 SHB SIK3 SIN3A SIRT1 SIRT5 SIX5 SKI SLAMF1 SLAMF7 SLAMF8 SLBP SLC12A5 SLC13A2 SLC13A4 SLC17A6 SLC22A15 SLC25A13 SLC25A24 SLC2A1 SLC2A3 SLC2A4 SLC30A3 SLC38A12 SLC39A1 SLC4A2 SLC6A11 SLC71A1 SLC7A10 SLC9A1 SLMAP SMAP2 SMARCA4 SMARCD2 SMG5 SMPD3 SMTN SMYD1 SNCB SNRNP48 SNX11 SNX25 SNX27 SOD3 SORBS3 SOX6 SOX7 SOX9 SP3 SP6 SP8 SPARCL1 SPATA2 SPATC1L SPC25 SPDYA SPEF1 SPI1 SPOP SPOUT1 SPPL2B SPRYD7 SPTB SRPK2 SRSF1 SSH2 ST3GAL2 ST3GAL3 ST6GALNAC6 STARD3NL STAU1 STC1 STC2 STIM2 STK16 STK4 STK40 STOML1 STRA6 STRBP STRN4 STX16 STX1A STXBP1 STXBP3 STYK1 SUPT16H SUPT6H SUSD2 SUSD6 SYF2 SYNCRIP SYNPR SYPL1 SYT1 SZRD1 TAC4 TAF1D TAT TBC1D13 TBC1D9B TBCD TCEA2 TEAD2 TENT2 TENT4B TFAP2B TFCP2L1 TGM6 TGOLN2 THAP12 THAP2 THOC3 TLK1 TLN1 TMBIM4 TMED1 TMED5 TMEM143 TMEM161B TMEM209 TMEM25 TMEM259 TMEM268 TMOD3 TMSB10 TMUB1 TMX1 TNFAIP1 TOP2B TOR1A TOX3 TP53BP1 TP53BP2 TP53I11 TP53I13 TP53INP1 TPBG TPP1 TRAPPC10 TRIM23 TRIM3 TRIM32 TRIM42 TRPC1 TSPAN9 TSSK6 TTC5 TTC7B TTYH1 TTYH3 TUBB2B UBC UBE2E3 UBE2J2 UBE2M UBE2Q1 UBE2R2 UBE2W UBE2Z UBIAD1 UBTF UGDH ULK3 UNC50 UNC5A UPF1 UPF2 UPK1A USF2 USH1G USP10 USP2 USP22 USP33 USP34 USP46 USP5 VAMP3 VANGL2 VAPB VASP VAT1 VAV2 VAV3 VCAN VEGFC VEZF1 VPS37D VSIR VTI1B VTN WASF2 WASF3 WASL WDR26 WDR37 WDR47 WDTC1 WIF1 WRNIP1 WSCD2 XPO1 YBX1 YBX3 YME1L1 YTHDC1 YY1 ZBP1 ZBTB18 ZBTB26 ZBTB32 ZBTB5 ZBTB7A ZCCHC7 ZER1 ZFHX3 ZFP14 ZFYVE16 ZIC1 ZKSCAN1 ZMIZ1 ZMIZ2 ZNF207 ZNF212 ZNF281 ZNF354B ZNF385B ZNF423 ZNF513 ZNF558 ZNF644 ZNF655 ZNF710 ZNF768 ZNF785 ZNF800 ZNFX1 ZNRF1 ZSCAN12 ZSWIM4
